Paper: PMC13708579
Source: Rummagene, which extracts columns of genes from supplementary tables. Genes are given as human symbols even where the study used another organism, and not in the table's order.

Column: v1.xml-Table_2-Gene_Symbol
Genes (11): COL1A1, DCN, CHSY1, XYLT2, YWHAZ, HAS1, XYLT1, HAS3, HAS2, HSPG2, ELN
